Paper: PMC11083420
Source: Rummagene, which extracts columns of genes from supplementary tables. Genes are given as human symbols even where the study used another organism, and not in the table's order.

Column: cells-13-00754.nxml-Table_2-Gene
Genes (8): CD63 CD81 CD9 CTTN PDCD6IP RAB27A SMPD3 TSG101

Column: cells-13-00754.nxml-Table_1-Gene_Symbol
Genes (15): ACTB ANXA2 ANXA5 CD63 CD81 CD9 ENO1 FLOT1 GAPDH HSP90AA1 HSPA8 PDCD6IP PKM SDCBP TSG101
